Paper: PMC9539847
Gene lists read by software from the paper's tables and supplementary files (Rummagene). Names were converted to human gene symbols, whatever the organism studied; row order is not kept.

Column: DataSheet_2.xlsx-PRGs_of_GSE21257-Characteristics
Caption: Click here for additional data file
Genes (31): GNG12 EGF SRC ANXA5 KIF13B MAGED2 KIF21B TRPC7 RNF11 PTGS1 TGFB2 PTK2 YPEL5 MAPK1 PRKCA GNAI1 RGS10 RAP1B DGKB PPM1A ADRA2A GP1BA GP6 GNB3 ABCC4 CBX5 SNCA GAS6 FGB ITGB3 EHD3

Column: DataSheet_2.xlsx-PRGs_of_TCGA_cohort-Characteristics
Caption: Click here for additional data file
Genes (112): F8 RAB27B APBB1IP HBG2 RASGRP2 GNB2 KIF18B PIK3R2 PIK3R1 GNG11 PLCG2 ITGB5 GNAQ DOCK10 TGFB2 PIK3R5 KIF25 ISLR PRKAR1A SRGN CDK5 GATA5 SIN3A CAPZB MPP1 MFN2 ITPK1 CALM1 PFN1 MICAL1 FLNA ANXA5 PRKACB RAD51C KIF27 TNFSF4 PTPN1 RHOG ABL1 GNG12 FERMT3 TUBA1A DOCK2 ABHD6 VCL LAMP2 PDPK1 IGF2 LCP2 LCK BCAR1 ACTN1 GNGT1 TMSB4X CDC42 F2R KIF19 KIF3C EHD2 GNG13 PLEK RBSN GATA3 CFL1 GNAT3 GNB5 PTPN11 PRKACA IFNA4 GNAI3 MAPK1 RAB5A PRKAR2A KIF26B PIK3R3 TOR4A ZNF185 KIF21B KIF3B LEPROT TMX3 PTGS1 ACTB VTI1B TUBB6 IFNA21 PRKCH TPM1 FCER1G F13A1 DOCK8 GNA15 MAGED2 WIPF1 CABLES1 CAPZA1 TMEM140 DGKZ PIK3CG GNAI2 RASGRP1 SH2B3 GNB1 MAPK14 GAS6 MMD VAV1 WDR1 GNG5 CABLES2 RHOA HGF

Column: fonc-12-941724.nxml--Genes
Caption: amplification was performed following the manufacturer’s instructions. The primer sequences used were listed in **Table 1**  The Primer pairs utilized in Real-Time PCRTGFB2GNG12KIF21BANXA5GAS6MAPK1GAPDH
Genes (7): MAPK1 TGFB2 GAS6 GAPDH ANXA5 GNG12 KIF21B
